Paper: PMC7035327
Source: Rummagene, which extracts columns of genes from supplementary tables. Genes are given as human symbols even where the study used another organism, and not in the table's order.

Column: 41467_2020_14802_MOESM11_ESM.xlsx-Figure-1c-Genes
Genes (16): AZGP1 C5AR1 HAMP BMP1 IL11 ADIPOQ IL10RA IFNAR2 CD3D C3 IFNA10 TNFRSF10B TNFRSF11B HLA-A ACVR1B CD79A

Column: 41467_2020_14802_MOESM11_ESM.xlsx-Figure-1c-Unnamed_3
Genes (16): TNFRSF10C ADM IL12A IFNGR1 BMP10 IL10RB C5 TNFSF10 CCR1 CD3E PI3 CD79B B2M IFNA13 ACVR1C HLA-B

Column: 41467_2020_14802_MOESM11_ESM.xlsx-Figure-1c-Unnamed_4
Genes (15): ADM2 HLA-C IFNGR2 IFNA14 CCR10 ACVR2A IL11RA IL12B TNFRSF10D CD3G CAMP BMP15 LYN TNFSF11 CALR

Column: 41467_2020_14802_MOESM11_ESM.xlsx-Figure-1c-Unnamed_5
Genes (15): IL12RB1 SYK CCR3 CANX IL13 HLA-E AGRP CCL1 CD247 BMP2 IFNA16 PPBP TNFSF12 TNFRSF11A ACVR2B

Column: 41467_2020_14802_MOESM11_ESM.xlsx-Figure-1c-Unnamed_6
Genes (15): BMP3 AGT IL12RB2 CCR4 HLA-G IFNA17 IL15 BTK TNFSF13 CD4 CD1A TNFRSF12A REG3G ACVRL1 CCL11

Column: 41467_2020_14802_MOESM11_ESM.xlsx-Figure-1c-Unnamed_7
Genes (16): BLNK CD1B KIR3DL1 IFNA2 TNFSF13B IL16 TNFRSF13B AMBN IL13RA1 ADCYAP1R1 AMHR2 CCR5 CXCL14 BMP4 CD8A CCL13

Column: 41467_2020_14802_MOESM11_ESM.xlsx-Figure-1c-Unnamed_8
Genes (16): ADIPOR1 CD8B BMP5 CCR6 TNFSF14 IFNA21 IL17A VAV3 TNFRSF13C AMELX CXCL16 CCL14 KIR3DL2 IL13RA2 BMPR1A CD1C

Column: 41467_2020_14802_MOESM11_ESM.xlsx-Figure-1c-Unnamed_9
Genes (16): PTPRC BMPR1B TNFSF15 TNFRSF14 IL15RA IL17B CCR7 VAV1 CCL15 SLPI IFNA4 BMP6 ADIPOR2 KIR2DL1 AMH CD1D

Column: 41467_2020_14802_MOESM11_ESM.xlsx-Figure-1c-Unnamed_10
Genes (16): ADRB1 IL17RA KIR2DL3 LCK IL17C TNFRSF17 ANGPTL5 IFNA5 CD1E CCR8 BMPR2 VAV2 TNFSF18 BMP7 CCL16 CXCL10

Column: 41467_2020_14802_MOESM11_ESM.xlsx-Figure-1c-Unnamed_11
Genes (16): ADRB2 TGFBR1 BMP8A IFNA6 RAC1 CD4 KIR2DL4 IL17RB IL17D FYN CXCL9 CCR9 TNFSF4 CCL17 ANGPTL7 TNFRSF18

Column: 41467_2020_14802_MOESM11_ESM.xlsx-Figure-1c-Unnamed_12
Genes (16): IL17RC IL17F IFNA7 RAC2 CCL18 BMP8B TNFSF8 APLN CXCL5 ZAP70 AGTR1 TGFBR2 CCRL2 CD8A KLRC1 TNFRSF19

Column: 41467_2020_14802_MOESM11_ESM.xlsx-Figure-1c-Unnamed_13
Genes (16): IL17RD IFNA8 CXCL11 CCL19 TNFRSF1A GDF1 CD8B IL18 AREG LCP2 KLRC2 RAC3 TGFBR3 AGTR2 CMKLR1 TNFSF9

Column: 41467_2020_14802_MOESM11_ESM.xlsx-Figure-1c-Unnamed_14
Genes (14): TNFRSF1B CD74 KLRC3 IFNB1 PPP3CA IL17RE ARTN CCL2 GDF10 LAT IL19 CX3CR1 CXCL6 AMHR2

Column: 41467_2020_14802_MOESM11_ESM.xlsx-Figure-1c-Unnamed_15
Genes (14): AVP KLRD1 CREB1 PPP3CB CCL20 IFNE IL18R1 CXCL1 CXCR3 TNFRSF21 IL1A ANGPT1 GDF11 ITK

Column: 41467_2020_14802_MOESM11_ESM.xlsx-Figure-1c-Unnamed_16
Genes (14): IL1B AZU1 PPP3CC ANGPT4 CXCL12 CXCR4 GDF15 IL18RAP PTPN6 IFNG TNFRSF25 CCL21 CTSB TEC

Column: 41467_2020_14802_MOESM11_ESM.xlsx-Figure-1c-Unnamed_17
Genes (14): PPP3R1 ANGPTL1 IL1R1 NCK1 TNFRSF4 IFNK GDF2 CCL22 CTSE PTPN11 CXCL13 IL38 BDNF CXCR5

Column: 41467_2020_14802_MOESM11_ESM.xlsx-Figure-1c-Unnamed_18
Genes (14): BMP1 CXCR6 CXCL2 IL1RN PPP3R2 TNFRSF6B ICAM1 CCL23 CTSS GDF3 IL1R2 IFNW1 NCK2 ANGPTL2

Column: 41467_2020_14802_MOESM11_ESM.xlsx-Figure-1c-Unnamed_19
Genes (13): FCER1G CHP2 IL2 VAV3 IL1RAP CYSLTR1 TNFRSF8 ANGPTL3 GDF5 ICAM2 CCL24 PF4 BMP10

Column: 41467_2020_14802_MOESM11_ESM.xlsx-Figure-1c-Unnamed_20
Genes (13): CCL25 IL20 GDF6 CYSLTR2 VAV1 TNFRSF9 FCGRT XCL1 BMP15 ITGAL ANGPTL4 NFAT5 IL33R

Column: 41467_2020_14802_MOESM11_ESM.xlsx-Figure-1c-Unnamed_21
Genes (12): PDIA3 CXCL3 GDF7 ITGB2 CCL26 BMP2 IL36R NFATC1 VAV2 EDNRA IL21 ANGPTL6

Column: 41467_2020_14802_MOESM11_ESM.xlsx-Figure-1c-Unnamed_22
Genes (12): PTK2B GDF9 NFATC2 IL20RA GRAP2 HFE APLNR BMP3 CCL27 IL22 DEFB103A EDNRB

Column: 41467_2020_14802_MOESM11_ESM.xlsx-Figure-1c-Unnamed_23
Genes (12): NFATC3 GDNF CCL13 VAV3 BMP4 IL20RB FPR1 HLA-A AR IL23A CCL28 GRB2

Column: 41467_2020_14802_MOESM11_ESM.xlsx-Figure-1c-Unnamed_24
Genes (12): INHA VAV1 HLA-B NFATC4 BMP5 AVPR1A IL21R FPR2 PAK1 CCL1 CCL3 IL24

Column: 41467_2020_14802_MOESM11_ESM.xlsx-Figure-1c-Unnamed_25
Genes (12): IL22RA1 AVPR1B GPR17 INHBA CCL3L3 VAV2 BMP6 DEFB1 HLA-C PAK2 HRAS IL25

Column: 41467_2020_14802_MOESM11_ESM.xlsx-Figure-1c-Unnamed_26
Genes (12): HLA-DMA IL26 CCL4 IL22RA2 INHBB KRAS AVPR2 RAC1 PAK3 BMP7 GPR32 CCL8

Column: 41467_2020_14802_MOESM11_ESM.xlsx-Figure-1c-Unnamed_27
Genes (12): INHBC IL27 IL23R BMP8A PAK4 BMPR1A HLA-DMB CCL4L2 ELANE NRAS RAC2 GPR33

Column: 41467_2020_14802_MOESM11_ESM.xlsx-Figure-1c-Unnamed_28
Genes (11): HLA-DOA BMP8B FOS IL27RA IL3 BMPR1B DEFB103B LTB4R CCL5 INHBE RAC3

Column: 41467_2020_14802_MOESM11_ESM.xlsx-Figure-1c-Unnamed_29
Genes (12): LTB4R2 LEFTY1 PAK1 BMPR2 BTC IL31 DEFA3 IL2RA CCL7 JUN HLA-DOB RHOA

Column: 41467_2020_14802_MOESM11_ESM.xlsx-Figure-1c-Unnamed_30
Genes (12): DEFA1 LEFTY2 CARD11 PLAUR C3 HLA-DPA1 IL32 CCL8 BRD8 IL2RB MAP2K1 CDC42

Column: 41467_2020_14802_MOESM11_ESM.xlsx-Figure-1c-Unnamed_31
Genes (12): HLA-DPB1 PLXNA1 CKLF BCL10 IL33 PPP3CA IL2RG NODAL MAP2K2 C5 C3AR1 TMSB10

Column: 41467_2020_14802_MOESM11_ESM.xlsx-Figure-1c-Unnamed_32
Genes (12): IL34 MALT1 C5AR1 IL31RA PLXNA2 TGFB1 DEFA6 MAPK1 CMA1 CALCA PPP3CB HLA-DQA1

Column: 41467_2020_14802_MOESM11_ESM.xlsx-Figure-1c-Unnamed_33
Genes (12): CALCR PLXNA3 IL3RA PPP3CC CTSG TGFB2 CALCB HLA-DQA2 IL4 DEFA5 MAPK3 CHUK

Column: 41467_2020_14802_MOESM11_ESM.xlsx-Figure-1c-Unnamed_34
Genes (12): CALCRL TNF HLA-DQB1 PPP3R1 IL5 TGFB3 IKBKB DEFA4 CAMP IL4R PLXNA4 CX3CL1

Column: 41467_2020_14802_MOESM11_ESM.xlsx-Figure-1c-Unnamed_35
Genes (11): IKBKG CCR1 IL5RA CXCL1 PPP3R2 CSF2 IL6 PLXNB1 HLA-DRA LCN2 CAT

Column: 41467_2020_14802_MOESM11_ESM.xlsx-Figure-1c-Unnamed_36
Genes (11): CHP2 CCR10 IL6ST CCK HLA-DRB1 IL6R LCN1 NFKB1 IFNG PLXNB2 CXCL10

Column: 41467_2020_14802_MOESM11_ESM.xlsx-Figure-1c-Unnamed_37
Genes (11): NFAT5 CCL1 PLXNB3 CXCL11 IL7 RELA CCR3 HLA-DRB5 IL7R NCR2 COLEC10

Column: 41467_2020_14802_MOESM11_ESM.xlsx-Figure-1c-Unnamed_38
Genes (11): CXCL12 NFKBIA TYROBP CCR4 BPI IL9R CCL11 NFATC1 IL9 PLXNC1 HLA-E

Column: 41467_2020_14802_MOESM11_ESM.xlsx-Figure-1c-Unnamed_39
Genes (10): CCL13 S100A9 NFKBIB HLA-F NFATC2 PLXND1 CCR5 CXCL13 LCK TXLNA

Column: 41467_2020_14802_MOESM11_ESM.xlsx-Figure-1c-Unnamed_40
Genes (9): S100A8 NFATC3 PTAFR CXCL14 HLA-G CCL14 NFKBIE FCGR3A CCR6

Column: 41467_2020_14802_MOESM11_ESM.xlsx-Figure-1c-Unnamed_41
Genes (9): DCD FCGR3B CCL15 MR1 CCR7 ROBO1 NFATC4 CXCL16 CD81

Column: 41467_2020_14802_MOESM11_ESM.xlsx-Figure-1c-Unnamed_42
Genes (9): LCN6 CXCL17 NCR1 CD19 SOS1 HSPA1A CCL16 CCR8 ROBO2

Column: 41467_2020_14802_MOESM11_ESM.xlsx-Figure-1c-Unnamed_43
Genes (9): SOS2 NCR3 CCR9 CCL17 ROBO3 CR2 CXCL2 S100A12 HSPA1B

Column: 41467_2020_14802_MOESM11_ESM.xlsx-Figure-1c-Unnamed_44
Genes (9): CCL18 CXCL3 CCRL2 HRAS RXFP3 HSPA1L PIK3R5 FCER1G HTN3

Column: 41467_2020_14802_MOESM11_ESM.xlsx-Figure-1c-Unnamed_45
Genes (9): KRAS CD247 CXCL5 PIK3R1 HSPA2 LCN8 CD40 XCR1 CCL19

Column: 41467_2020_14802_MOESM11_ESM.xlsx-Figure-1c-Unnamed_46
Genes (8): HSPA4 CCR10 CMKLR1 PIK3R2 CXCL6 CCL2 NRAS ZAP70

Column: 41467_2020_14802_MOESM11_ESM.xlsx-Figure-1c-Unnamed_47
Genes (8): CXCL9 CELA1 PIK3R3 FOS CNTFR HSPA5 CCL20 SYK

Column: 41467_2020_14802_MOESM11_ESM.xlsx-Figure-1c-Unnamed_48
Genes (8): DEFB106A CCL21 PIK3CA HSPA6 CRHR1 CCN1 JUN LCP2

Column: 41467_2020_14802_MOESM11_ESM.xlsx-Figure-1c-Unnamed_49
Genes (8): CRHR2 HSPA8 DEFA1 CCL22 PIK3CB PENK CARD11 LAT

Column: 41467_2020_14802_MOESM11_ESM.xlsx-Figure-1c-Unnamed_50
Genes (8): BCL10 MMP12 CRIM1 HSP90AA1 PLCG1 PIK3CD DEFA3 CCL23

Column: 41467_2020_14802_MOESM11_ESM.xlsx-Figure-1c-Unnamed_51
Genes (8): HSP90AB1 MALT1 DEFA5 CRLF1 LEAP2 PIK3CG CCL24 PLCG2

Column: 41467_2020_14802_MOESM11_ESM.xlsx-Figure-1c-Unnamed_52
Genes (8): ICAM1 CHUK CCL25 SH3BP2 DEFB1 AKT3 SFTPD CRLF2

Column: 41467_2020_14802_MOESM11_ESM.xlsx-Figure-1c-Unnamed_53
Genes (8): LCN9 IKBKB IFNA1 AKT1 DEFB103A CCL26 PIK3CA CRLF3

Column: 41467_2020_14802_MOESM11_ESM.xlsx-Figure-1c-Unnamed_54
Genes (8): PTGDS PIK3CB IKBKG AKT2 CSF1R DEFB104A IFNA2 CCL27

Column: 41467_2020_14802_MOESM11_ESM.xlsx-Figure-1c-Unnamed_55
Genes (8): PIK3CD GSK3B CCL28 EDN1 CSF2RA TMSB4X IFNA4 NFKB1

Column: 41467_2020_14802_MOESM11_ESM.xlsx-Figure-1c-Unnamed_56
Genes (8): PGLYRP1 IFNA5 CCL3 CSF2RB RELA INPP5D PIK3CG EDN2

Column: 41467_2020_14802_MOESM11_ESM.xlsx-Figure-1c-Unnamed_57
Genes (8): CSF3R PIK3R5 CD22 NFKBIA EDN3 IFNA6 CCL3L3 ZC3HAV1

Column: 41467_2020_14802_MOESM11_ESM.xlsx-Figure-1c-Unnamed_58
Genes (8): FGF10 NFKBIB CCL4 CX3CR1 CD72 PIK3R1 IFNA7 TMSB15A

Column: 41467_2020_14802_MOESM11_ESM.xlsx-Figure-1c-Unnamed_59
Genes (8): IFNA8 S100B PIK3R2 CXCR3 PTPN6 FGF2 CCL4L2 NFKBIE

Column: 41467_2020_14802_MOESM11_ESM.xlsx-Figure-1c-Unnamed_60
Genes (8): CCL5 CD28 IFNA10 PIK3R3 LILRB3 S100A13 CXCR4 HTN3

Column: 41467_2020_14802_MOESM11_ESM.xlsx-Figure-1c-Unnamed_61
Genes (8): IFNA13 FYN ICOS S100A6 LECT2 CXCR5 FCGR2B CCL7

Column: 41467_2020_14802_MOESM11_ESM.xlsx-Figure-1c-Unnamed_62
Genes (8): CD40LG DEFB119 SHC2 PF4 IFNA14 CXCR6 RASGRP3 CCL8

Column: 41467_2020_14802_MOESM11_ESM.xlsx-Figure-1c-Unnamed_63
Genes (8): CYSLTR1 CD320 PLCG2 PF4V1 DEFB107A SHC4 IFNA16 PIK3R5

Column: 41467_2020_14802_MOESM11_ESM.xlsx-Figure-1c-Unnamed_64
Genes (8): IFNA17 PLAU SHC3 PRKCB CD40LG PIK3R1 DEFB105A CYSLTR2

Column: 41467_2020_14802_MOESM11_ESM.xlsx-Figure-1c-Unnamed_65
Genes (8): PIK3R2 IFNA21 PPBP EDNRA IFITM1 SHC1 CD70 SERPIND1

Column: 41467_2020_14802_MOESM11_ESM.xlsx-Figure-1c-Unnamed_66
Genes (7): PIK3R3 IFNG ADA2 EDNRB DEFB129 GRB2 PROK2

Column: 41467_2020_14802_MOESM11_ESM.xlsx-Figure-1c-Unnamed_67
Genes (7): PIK3CA SOS1 DEFB127 KIR2DL1 EGFR RNASE2 CER1

Column: 41467_2020_14802_MOESM11_ESM.xlsx-Figure-1c-Unnamed_68
Genes (7): CGA SOS2 ENG PIK3CB S100P KIR2DL3 SAA1

Column: 41467_2020_14802_MOESM11_ESM.xlsx-Figure-1c-Unnamed_69
Genes (7): S100A7 KIR2DL4 SAA2 PIK3CD EPOR HRAS CGB1

Column: 41467_2020_14802_MOESM11_ESM.xlsx-Figure-1c-Unnamed_70
Genes (7): CGB2 SBDS KIR3DL1 KRAS PIK3CG ESR1 DEFB104A

Column: 41467_2020_14802_MOESM11_ESM.xlsx-Figure-1c-Unnamed_71
Genes (7): ESR2 AKT3 CGB5 KIR3DL2 SEMA3A NRAS DEFB126

Column: 41467_2020_14802_MOESM11_ESM.xlsx-Figure-1c-Unnamed_72
Genes (7): KLRC1 CGB7 ARAF DEFB106B ESRRA AKT1 SEMA3B

Column: 41467_2020_14802_MOESM11_ESM.xlsx-Figure-1c-Unnamed_73
Genes (7): DEFB104B BRAF CGB8 AKT2 SEMA3C KLRC2 ESRRB

Column: 41467_2020_14802_MOESM11_ESM.xlsx-Figure-1c-Unnamed_74
Genes (7): DEFB107B CHGA SEMA3D RAF1 KLRC3 MAP3K8 ESRRG

Column: 41467_2020_14802_MOESM11_ESM.xlsx-Figure-1c-Unnamed_75
Genes (7): CHGB SEMA3E PGLYRP3 KLRD1 FGFR1 MICA MAP3K14

Column: 41467_2020_14802_MOESM11_ESM.xlsx-Figure-1c-Unnamed_76
Genes (7): MICB CKLF PDCD1 LTA FGFR2 PGLYRP2 SEMA3F

Column: 41467_2020_14802_MOESM11_ESM.xlsx-Figure-1c-Unnamed_77
Genes (7): FGFR3 S100A10 SEMA3G CIITA ULBP3 CTLA4 CLCF1

Column: 41467_2020_14802_MOESM11_ESM.xlsx-Figure-1c-Unnamed_78
Genes (7): CLEC11A MICA ULBP2 FGFR4 SEMA4A S100A2 PTPN6

Column: 41467_2020_14802_MOESM11_ESM.xlsx-Figure-1c-Unnamed_79
Genes (7): MICB FGFRL1 DEFB125 SEMA4B ULBP1 CMA1 CBLC

Column: 41467_2020_14802_MOESM11_ESM.xlsx-Figure-1c-Unnamed_80
Genes (7): FLT1 SEMA4C DEFB123 KLRK1 NFYA CBL CMTM1

Column: 41467_2020_14802_MOESM11_ESM.xlsx-Figure-1c-Unnamed_81
Genes (7): CBLB DEFB105B FLT3 SEMA4D NFYB HCST CMTM2

Column: 41467_2020_14802_MOESM11_ESM.xlsx-Figure-1c-Unnamed_82
Genes (7): SEMA4F FLT4 NFYC DEFB132 IL2 CMTM3 CD48

Column: 41467_2020_14802_MOESM11_ESM.xlsx-Figure-1c-Unnamed_83
Genes (7): CMTM4 LGMN IL4 CD244 SEMA4G FPR1 LCN12

Column: 41467_2020_14802_MOESM11_ESM.xlsx-Figure-1c-Unnamed_84
Genes (7): PPP3CA CMTM5 IL5 PGLYRP4 PSMB8 SEMA5A FPR2

Column: 41467_2020_14802_MOESM11_ESM.xlsx-Figure-1c-Unnamed_85
Genes (7): FSHR CMTM6 SEMA5B IL10 PPP3CB S100A11 PSMC1

Column: 41467_2020_14802_MOESM11_ESM.xlsx-Figure-1c-Unnamed_86
Genes (7): PSMC2 SEMA6A CMTM7 IFNG S100A5 GALR2 PPP3CC

Column: 41467_2020_14802_MOESM11_ESM.xlsx-Figure-1c-Unnamed_87
Genes (7): PPP3R1 CSF2 GALR3 PSMC3 CMTM8 SEMA6B S100A3

Column: 41467_2020_14802_MOESM11_ESM.xlsx-Figure-1c-Unnamed_88
Genes (7): GCGR S100A1 PPP3R2 TNF SEMA6C CNTF PSMC4

Column: 41467_2020_14802_MOESM11_ESM.xlsx-Figure-1c-Unnamed_89
Genes (7): CORT SEMA6D CDK4 PSMC5 DEFB128 CHP2 GHR

Column: 41467_2020_14802_MOESM11_ESM.xlsx-Figure-1c-Unnamed_90
Genes (7): NFAT5 GHRHR PSMC6 DEFB108B RASGRP1 SEMA7A CRH

Column: 41467_2020_14802_MOESM11_ESM.xlsx-Figure-1c-Unnamed_91
Genes (7): PSMD1 NFATC1 GHSR SLIT1 PDK1 HTN1 CSF1

Column: 41467_2020_14802_MOESM11_ESM.xlsx-Figure-1c-Unnamed_92
Genes (7): GIPR NFATC2 CSF2 PSMD2 PLCG1 LMBR1L SLIT2

Column: 41467_2020_14802_MOESM11_ESM.xlsx-Figure-1c-Unnamed_93
Genes (7): NFATC3 S100A7A TNC GLP1R PSMD3 PRKCQ CSF3

Column: 41467_2020_14802_MOESM11_ESM.xlsx-Figure-1c-Unnamed_94
Genes (6): DEFB118 TYMP CSH1 NFATC4 PSMD4 GLP2R

Column: 41467_2020_14802_MOESM11_ESM.xlsx-Figure-1c-Unnamed_95
Genes (6): COLEC12 GNRHR XCL1 PRKCA CSH2 PSMD5

Column: 41467_2020_14802_MOESM11_ESM.xlsx-Figure-1c-Unnamed_96
Genes (6): XCL2 GPR17 TMSB4Y PSMD7 CSHL1 PRKCB

Column: 41467_2020_14802_MOESM11_ESM.xlsx-Figure-1c-Unnamed_97
Genes (5): DEFB131A PRKCG CSPG5 PSMD8 GPR32

Column: 41467_2020_14802_MOESM11_ESM.xlsx-Figure-1c-Unnamed_98
Genes (5): PSMD10 GPR33 DEFB134 SH2D1B CTF1

Column: 41467_2020_14802_MOESM11_ESM.xlsx-Figure-1c-Unnamed_99
Genes (5): PSMD11 DEFB130A HNF4A CCN2 SH2D1A

Column: 41467_2020_14802_MOESM11_ESM.xlsx-Figure-1c-Unnamed_100
Genes (5): PSMD13 IFNGR1 DEFB124 HNF4G CTSG

Column: 41467_2020_14802_MOESM11_ESM.xlsx-Figure-1c-Unnamed_101
Genes (5): DEFB121 CX3CL1 PSME1 HTR3A IFNGR2

Column: 41467_2020_14802_MOESM11_ESM.xlsx-Figure-1c-Unnamed_102
Genes (5): PSME2 IFNA1 DEFB116 HTR3B CXCL1

Column: 41467_2020_14802_MOESM11_ESM.xlsx-Figure-1c-Unnamed_103
Genes (5): IFNA2 HTR3C DEFB115 CXCL10 RELB

Column: 41467_2020_14802_MOESM11_ESM.xlsx-Figure-1c-Unnamed_104
Genes (5): DEFB114 HTR3D IFNA4 RFX5 CXCL11

Column: 41467_2020_14802_MOESM11_ESM.xlsx-Figure-1c-Unnamed_105
Genes (5): RFXAP DEFB113 CXCL12 IFNA5 HTR3E

Column: 41467_2020_14802_MOESM11_ESM.xlsx-Figure-1c-Unnamed_106
Genes (5): DEFB112 IFNA6 CXCL13 IFNAR1 SLC10A2

Column: 41467_2020_14802_MOESM11_ESM.xlsx-Figure-1c-Unnamed_107
Genes (5): DEFB110 CXCL14 IFNAR2 IFNA7 TAP1

Column: 41467_2020_14802_MOESM11_ESM.xlsx-Figure-1c-Unnamed_108
Genes (5): IFNGR1 TMSB15B CXCL16 TAP2 IFNA8

Column: 41467_2020_14802_MOESM11_ESM.xlsx-Figure-1c-Unnamed_110
Genes (5): IFNA13 IGF1R CXCL2 THBS1 S100Z

Column: 41467_2020_14802_MOESM11_ESM.xlsx-Figure-1c-Unnamed_111
Genes (5): IFNA14 CXCL3 KLRC4 MAVS IGF2R

Column: 41467_2020_14802_MOESM11_ESM.xlsx-Figure-1c-Unnamed_112
Genes (5): AP3B1 IL10RA S100A14 CXCL5 IFNA16

Column: 41467_2020_14802_MOESM11_ESM.xlsx-Figure-1c-Unnamed_113
Genes (5): CXCL6 LCN10 IFNA17 IL10RB RFXANK

Column: 41467_2020_14802_MOESM11_ESM.xlsx-Figure-1c-Unnamed_114
Genes (5): CXCL9 IFNA21 S100A16 PSMD6 IL11RA

Column: 41467_2020_14802_MOESM11_ESM.xlsx-Figure-1c-Unnamed_115
Genes (5): PSME3 DEFB136 IFNB1 IL12RB1 CCN1

Column: 41467_2020_14802_MOESM11_ESM.xlsx-Figure-1c-Unnamed_116
Genes (5): PSMD14 DEFA1 IL12RB2 ZC3HAV1L IFNAR1

Column: 41467_2020_14802_MOESM11_ESM.xlsx-Figure-1c-Unnamed_118
Genes (5): IFNAR1 IFI30 IL13RA2 TNFSF10 DEFA5

Column: 41467_2020_14802_MOESM11_ESM.xlsx-Figure-1c-Unnamed_119
Genes (5): AZU1 PROCR TNFRSF10D DEFB1 IL15RA

Column: 41467_2020_14802_MOESM11_ESM.xlsx-Figure-1c-Unnamed_120
Genes (5): S100G ADRM1 DEFB103A IL17RA TNFRSF10C

Column: 41467_2020_14802_MOESM11_ESM.xlsx-Figure-1c-Unnamed_121
Genes (5): IL17RB TNFRSF10B ECPAS TCHHL1 DEFB104A

Column: 41467_2020_14802_MOESM11_ESM.xlsx-Figure-1c-Unnamed_122
Genes (5): TNFRSF10A IL17RC DKK1 TINAGL1 TRPC4AP

Column: 41467_2020_14802_MOESM11_ESM.xlsx-Figure-1c-Unnamed_123
Genes (5): IL17RD FASLG IFNGR1 CD209 EBI3

Column: 41467_2020_14802_MOESM11_ESM.xlsx-Figure-1c-Unnamed_124
Genes (5): SLC22A17 IL17RE UBXN1 FAS EDN1

Column: 41467_2020_14802_MOESM11_ESM.xlsx-Figure-1c-Unnamed_125
Genes (5): EDN2 GZMB ERAP1 IL18R1 WFIKKN1

Column: 41467_2020_14802_MOESM11_ESM.xlsx-Figure-1c-Unnamed_126
Genes (5): TAPBPL EDN3 WFDC2 PRF1 IL18RAP

Column: 41467_2020_14802_MOESM11_ESM.xlsx-Figure-1c-Unnamed_127
Genes (5): CASP3 EGF ERAP2 IL1R1 IL6

Column: 41467_2020_14802_MOESM11_ESM.xlsx-Figure-1c-Unnamed_128
Genes (5): BID UMODL1 EPGN IL1R2 ULBP3
